Gene lists read by software from the paper's tables and supplementary files (Rummagene). Names were converted to human gene symbols, whatever the organism studied; row order is not kept.

Genes (17): CD27, IL3RA, KLRB1, CD14, CD24, CD4, IL7R, CD19, B3GAT1, CCR2, SLAMF1, DPP4, CEACAM8, CXCR3, CCR6, CD38, NCAM1
Column: Table_5.XLSX-Core_Panel_Antibodies-Target
Caption: markers identified in the screen together with Va7.2 TCR to definitively identify MAIT cells (**Supplementary Table 5**)  Click here for additional data file

Genes (193): TNFRSF25, CD244, TFRC, CLEC4C, KLRD1, IL3RA, SIGLEC5, ANPEP, TNFRSF4, NRP1, CXCR1, CD70, CXCR4, ABCG2, SEMA4D, CD93, IL10RA, SPN, CD24, TSPAN7, ACKR3, ITGAE, CD99, ITGA6, ADAM10, CD180, ENPP3, B3GAT1, NPC1, TNFRSF10B, NCR2, CCR10, CD74, ITGA5, MME, FCER2, CD44, NECTIN1, IL2RB, SIRPG, LY9, ABCB1, TNFSF4, CD47, KLRK1, LAMP1, BTLA, C5AR1, TNFRSF10C, SDC1, TNFRSF13C, ITGB3, FGFR4, TLR4, PTPRC, CD207, INSR, DLL1, CSF2RB, CD9, CD6, CD226, CD69, PLAUR, ITGB4, ENTPD1, NCR1, CSF2RA, PVR, FCAR, FZD4, CD163, NT5E, CD209, CD84, IGF1R, ITGA1, CD34, CD27, CCR7, CSF3R, ICAM1, TLR10, CEACAM8, IL7R, CD14, SLAMF1, TNFSF11, TNFSF9, CD4, CLEC10A, IL4R, CR1, NCR3, BST2, CD40LG, CRLF2, TREML2, TNFRSF8, CD109, THBD, CDH2, ICOS, CD36, DLL4, MRC1, ICAM3, CCR6, PTGDR2, KIT, VPREB1, FCRL5, SELP, NECTIN2, CD46, TNFRSF13B, CD80, FLT3, CSF1R, FUT4, DPP4, TNFRSF10A, FCGR1A, SELPLG, CD40, SIGLEC7, IL21R, ITGAV, IL6R, CD7, PDCD1, CD48, ACE, FASLG, KLRB1, VCAM1, CD63, CTLA4, CD33, CD81, CD200, ATP1B3, NCAM1, IL18R1, THY1, HLA-E, TNFSF14, CD82, SELL, ICOSLG, ITGA2B, PECAM1, CD22, TNFRSF9, ITGB1, CD58, TNFRSF12A, CD52, IFNGR1, CDH5, SIGLEC1, CD19, CD55, TLR2, ERBB2, C3AR1, CD83, NGFR, CD5, CDH1, CD28, CD164, CD2, CD38, CD96, PTPRJ, TNFRSF18, ICAM2, CCR3, EGFR, ALCAM, IGLL1, KLRF1, MCAM, CXCR3, FAS, CD59, ITGB2, TREM1, CR2, SELE, LILRA4, CD276
Column: Table_4.XLSX-v1_vs_v2_summary_csv-Antibody
Caption: compared marker medians (Figure 4E) and percent positive (Figure 4F) between the two experiments (**Supplementary Table 4**)  Click here for additional data file

Genes (13): CD24, KLRB1, IL7R, CD27, IL3RA, CD4, CD14, CD19, NCAM1, THBD, CEACAM8, PTPRC, CD38
Column: Table_1.XLSX-Core_Panel_Antibodies-Target
Caption: core antibody cocktail comprised of markers to allow identification of all major immune subsets (**Supplementary Table 1**)  Click here for additional data file

Paper: PMC6579881
